Paper: PMC5499156
Source: Rummagene, which extracts columns of genes from supplementary tables. Genes are given as human symbols even where the study used another organism, and not in the table's order.

Column: v1.xml-Table_1-Gene
Genes (5): FMR1, NLGN3, PTEN, TSC1, TSC2
